Paper: PMC2568981
Source: Rummagene, which extracts columns of genes from supplementary tables. Genes are given as human symbols even where the study used another organism, and not in the table's order.

Column: pgen.1000218.s004.xls-Sheet1-Unnamed_1; pgen.1000218.s001.xls-Sheet1-Unnamed_3
Caption: Real-time reverse transcription PCR was used to study the mRNA levels of 18 genes (**Table S4**)  Candidate Genes and SNPs Analyzed.(0.02 MB XLS)  Click here for additional data file
Genes (18): CD14, IRAK1, IRAK4, LY96, MYD88, TICAM1, TICAM2, TIRAP, TLR1, TLR10, TLR2, TLR3, TLR4, TLR6, TLR7, TLR8, TLR9, TOLLIP
